Paper: PMC8841513
Gene lists read by software from the paper's tables and supplementary files (Rummagene). Names were converted to human gene symbols, whatever the organism studied; row order is not kept.

Column: DataSheet_1.docx-3-ELISA_target
Caption: were quantified by specific enzyme-linked immunosorbent assay (ELISA) kits according to manufacturer’s instructions ( **Supplementary Table 4**)  Click here for additional data file
Genes (6): ADO, ATP8A2, CD40LG, ENTPD1, TF, WDTC1

Column: DataSheet_1.docx-5-Target
Caption: were quantified by specific enzyme-linked immunosorbent assay (ELISA) kits according to manufacturer’s instructions ( **Supplementary Table 4**)  Click here for additional data file
Genes (7): CD14, CD19, CD4, CD8A, ENTPD1, NCAM1, NLRP3
